Paper: PMC1810547
Gene lists read by software from the paper's tables and supplementary files (Rummagene). Names were converted to human gene symbols, whatever the organism studied; row order is not kept.

Column: gb-2006-7-s1-s10.nxml--Gene
Caption: Examples of Fprom predictions are presented in Table **8**  Fprom predictions on some GenBank entries with experimentally verified TSSCXCR4HOX3DDAFGJB1ID4C inhibitorMBD1Id -3
Genes (6): CD55 CXCR4 GJB1 HOXC5 ID4 MBD1
